Paper: PMC12247454
Gene lists read by software from the paper's tables and supplementary files (Rummagene). Names were converted to human gene symbols, whatever the organism studied; row order is not kept.

Column: 12967_2025_6767_MOESM4_ESM.docx-0-Gene_Name
Genes (97): ABCB1 ACAT1 ADAMTS4 ADGRF5 ALPK2 ANXA2 ARHGAP24 ARHGAP35 ARMC9 ASPH BACH1 BHMT2 BMP1 C1orf122 CACNG2 CADM1 CADPS2 CAPN2 CDKN1B CLN8 COASY CPQ DERL2 DGKG DLGAP2 DYRK2 ECHDC3 ELAVL4 EPDR1 ERCC1 EYA2 GALNT18 HECW1 HSPD1 IL33 ITPR3 KCNN1 KCNQ1 KIF13A LIPC LTBP1 MACROD2 MAPK6 MED12L MED13L MICAL2 MRTFA MSL2 NDUFA10 NECTIN4 NFIA NOD1 NR2E3 NSUN6 NUP205 OVOL3 P3H2 PCNX2 PDE10A PFKM PIWIL4 PLAAT1 PLEKHG4B POLR2H RALGPS1 RESF1 RGS5 RMDN2 RNF133 ROR1 SAMD11 SDC2 SESN1 SEZ6L SIPA1L2 SLC30A10 SLC6A12 SMAD7 SPECC1 SSBP3 SUPT20H SV2C TC2N TEKT1 TJP2 TMEM243 TMTC1 TRIP12 TSHZ2 TSPAN14 TXNRD2 UAP1L1 UBE2U VAC14 VAV3 WDR75 ZNF133

Column: 12967_2025_6767_MOESM5_ESM.docx-0-Gene_Name
Genes (44): ADAP1 ADGRL2 ALDH1L1 ALPK1 AUTS2 CFAP74 CHERP CHLSN COX19 DOP1B EBF3 ESRRB FAM181A FHIP2B FNDC3B FTO GPC6 HEXD IFT140 ILRUN LMO2 LRRC73 MARCHF1 MEF2B MGMT MTA1 MYO1D NPAS3 PNPLA6 PRDM1 PTPRS RASGEF1C RASSF5 RECQL5 RYR2 SDK1 SHC3 SLC8A3 SLIT3 SMG6 SNX29 SPTB TMEM53 UCP1
